Gene lists read by software from the paper's tables and supplementary files (Rummagene). Names were converted to human gene symbols, whatever the organism studied; row order is not kept.

Genes (5): AFF1, CAMSAP1, CSNK1G3, EGLN3, RHOBTB3
Column: thnov10p9268.nxml--Official_gene_symbol_of_the_host_gene_and_its_full_name

Paper: PMC7415809
